Source: Rummagene, which extracts columns of genes from supplementary tables. Genes are given as human symbols even where the study used another organism, and not in the table's order.

Genes (17): ALKBH5, EIF3A, FTO, HNRNPA2B1, HNRNPC, METTL14, METTL16, METTL3, RBM15, VIRMA, WTAP, YTHDC1, YTHDC2, YTHDF1, YTHDF2, YTHDF3, ZC3H13
Column: fcell-08-579919.nxml--m6A_Regulators
Caption: urological tumors. Therefore, we summarize these latest advances of m6A modification in urological tumors (**Table 2**)  The roles of RNA m6A in urological tumorsMETTL3METTL14–FTOYTHDF2METTL3/YTHDF2

Paper: PMC7510505
